Paper: PMC7490718
Source: Rummagene, which extracts columns of genes from supplementary tables. Genes are given as human symbols even where the study used another organism, and not in the table's order.

Column: 41467_2020_18114_MOESM15_ESM.xlsx-Supplementary_Table_11_txt-antibody; 41467_2020_18114_MOESM13_ESM.xlsx-Supplementary_Table_9_txt-antibody; 41467_2020_18114_MOESM12_ESM.xlsx-Supplementary_Table_8_txt-antibody; 41467_2020_18114_MOESM14_ESM.xlsx-Supplementary_Table_10_txt-antibody
Caption: × 10−179 and EZH2 binding sites (Fisher’s exact test, corrected p = 4.97 × 10−**12**)  Supplementary Data 12
Genes (147): ZNF217, KDM1A, VDR, CREBBP, RAD21, WRNIP1, RUNX1, SPI1, BRD4, FLI1, RXRA, HSF1, NCOR1, MYH11, BCL11A, GATA1, JUN, PGR, POLR3A, EP300, SIX5, PML, KMT2A, SOX2, GTF2B, NR3C1, GFI1B, HNF4A, POLR2A, HMGN3, ZNF263, HDAC1, HDAC2, EGR2, ESR1, TCF3, FOS, NR2C2, ZBTB33, AFF1, RUNX3, KDM5B, IRF3, AR, STAT2, LYL1, CEBPA, BATF, CBFB, GATA3, RARG, FOSL2, PHF8, BCOR, EZH2, CBX2, FOXP2, ELF1, MYB, ATF3, ZNF143, NR2F2, KDM5C, SRF, IRF2, ETS1, MEIS1, SP1, TP53, SMC1A, SUZ12, RBBP5, FOXA2, SMAD1, CTCF, YY1, BCL6, SMC3, MAFK, SMARCC2, NOTCH1, RUNX1T1, STAT3, CDK9, GABPA, SMAD3, BRF2, TBP, SUPT20H, CCNT2, RNF2, POU5F1, CDK7, MED1, IRF1, CBX8, E2F6, STAG1, FOSB, KDM4A, TCF12, SIRT6, ERG, TAF1, BDP1, TFAP2A, CEBPB, TAL1, ZNF274, ESR2, E2F1, IKZF1, SAP30, ELK4, REST, GATA2, RBPJ, ZZZ3, NFYB, POU2F2, BRF1, TCF7L2, MEF2A, BCL3, NCOR2, CHD1, NCOA3, SMARCC1, LMO2, CDX2, MED21, BACH2, RARA, NFYA, NSD2, NANOG, E2F4, TRIM24, GATA6, NFE2, SETDB1, PPARGC1A, SMARCA4, USF2, STAT1, BHLHE40, MYC
